Source: Rummagene, which extracts columns of genes from supplementary tables. Genes are given as human symbols even where the study used another organism, and not in the table's order.

Genes (330): COX7A2, NIBAN2, DUSP7, RASA1, MKRN1, TEP1, PLXNB1, TTLL1, ZC3HAV1, H2BC21, RPL23A, MLF2, CHST14, ASCC3, FBXL18, COMTD1, DDB2, GDF15, NFU1, RRAD, BNC2, RND3, SOD1, RBM4, LIF, ZBTB4, ITCH, TXN2, IQCB1, IRF2BP2, KLF3, PPP1R3C, PLK3, KLF12, STK11, CDH11, CCNG1, BTBD10, TCF4, DERA, RAD51C, MOV10, SESN2, SERTAD1, REV3L, PLK2, UBE2F, RABL2A, ATP5IF1, GNAI1, AP1S1, IGDCC4, VRK1, RAD23A, TTC23, OPTN, PGF, PGBD2, IFT56, ENDOD1, FBXO22, ACTA2, RAB10, ATXN7L3, ZNF337, RAB3A, DENND2D, H3-3B, RRM2, CMTM4, PPP1R12A, C17orf100, PSD3, NRP2, SEMA3C, SLC4A11, MAGOHB, PLEKHF1, NFKBIA, DDIT4, NEK8, ACOT7, TRAF4, ZNF488, LRPAP1, TRIM24, ACBD6, AEN, HDAC5, CDC42BPA, CCS, ATP5F1E, PLEKHF2, DHCR7, SIRPA, PML, TUBB, DHRS7, FST, CCN2, PLXNB2, BCLAF1, RPA1, NCAPD2, PTPN12, TRIM5, RPS19, TBC1D22B, TJAP1, ADK, FAM20B, CCDC9, IGFL3, CSF1, CCDC51, DYRK3, SMARCA1, STAT3, ROM1, HS1BP3, GPC1, CIAO2B, FAM13C, NFATC4, ACTN1, DUSP11, ADNP2, MRPL36, HES6, PRKCI, TTC19, EDA2R, MDC1, TRIAP1, TINF2, AP4E1, UTP15, CROT, MAST3, ISCU, DRAP1, RABGGTA, INSIG2, UFSP1, DHRS2, CDH8, LMO7, EXOC2, ZNF440, CITED4, TRIM22, SYTL3, NIPAL3, TCF3, SGCB, NF1, DHRS1, ANKRA2, SLC20A2, OSBPL3, GLIS2, MLST8, SIKE1, GFPT1, MYO6, MKNK2, H3C10, APAF1, PBXIP1, SFT2D1, CRIPT, SLFN11, USP4, HROB, RASA3, PRKX, BBC3, PGPEP1, MFAP3L, BLOC1S2, DTWD1, NUAK2, TP53, XPC, H2AC17, TNFRSF10B, HSPA4L, PEAK1, PJA2, KPNB1, PSTPIP2, DACT3, STEAP3, CLBA1, SRPX2, IL11, PHPT1, MDM2, FAT1, LOXL4, ZNF37A, QKI, CDKN1A, TKT, UNK, PERP, TNFRSF10D, DDR1, BMAL1, AKR1B10, AK3, VWCE, TSKU, LDB2, MKLN1, BOP1, ADORA2B, ACTG1, MAMDC4, MCC, IKBIP, MICAL2, NOTCH1, LIMK2, TBL1XR1, SPATA18, ZNF436, RRM2B, COL7A1, TRIP6, TNFRSF10A, SULF2, NT5DC1, SCIN, DNAJC8, HLA-C, GRHL3, PDLIM1, NUDT8, IGFBP7, SLC12A4, GPR155, RPS27L, KIAA0586, CKS1B, CLP1, SSR1, PACSIN3, FANCC, RELB, IER5, CD70, PARP12, OGFOD2, SLC7A5, BAX, MDM4, PANK2, RNF121, STARD4, RABL2B, GNB1, MEX3B, PCNA, SERPINE1, TFAP4, PDGFRB, TSPAN6, RNF13, TMEM8B, DNAJC18, DAB2, NDUFS6, BAZ1B, EML2, PLK4, SLC30A1, BTBD19, DHRS3, PPM1J, SUPT7L, ACHE, TNFRSF10C, AP3M1, EPSTI1, ADA, INCENP, MGST2, DRAM1, SV2A, GPSM2, PSMB10, COBLL1, FEN1, INPP5B, SRGAP1, GDE1, SMC6, MAP6D1, CTHRC1, WDR19, THSD1, BCL2L1, CSPG4, VOPP1, IL1B, SLC25A13, ZNF784, FLRT2, NADSYN1, HMMR, POLR2A, ETV7, UTP3, SPAG4, CCBE1, AUTS2, AVPI1, DNAI3, AS3MT, CKAP2L, NFYC, GADD45A, THOC3, RCC2, ZNF79, OSR2, HIBCH, CES2, ZNF219
Column: 12864_2020_6497_MOESM19_ESM.txt--id; 12864_2020_6497_MOESM10_ESM.txt--id; 12864_2020_6497_MOESM8_ESM.txt--Gene; 12864_2020_6497_MOESM18_ESM.txt--Gene; 12864_2020_6497_MOESM9_ESM.txt--Gene
Caption: sgRNAs were those targeting p53, CDKN1A, and SLC30A1 (Fig. 4b, Fig. 4c, Additional file **19**)  Additional file 19: Table S14. Gene-level MAGeCK output (Gene Library/Cas9/Doxorubicin)

Genes (329): C17orf100, CCBE1, SLC12A4, BTBD19, IRF2BP2, CLBA1, BLOC1S2, DDB2, UNK, BCL2L1, GPC1, PSMB10, PML, MDM2, CDH8, IQCB1, PRKCI, RABL2B, TNFRSF10C, MAP6D1, DAB2, POLR2A, AEN, H3-3B, RRM2, FEN1, RRAD, NFYC, DHCR7, MAMDC4, KIAA0586, NUAK2, OSBPL3, SCIN, HDAC5, NOTCH1, FAM20B, CDH11, NADSYN1, CDKN1A, ACTG1, AP1S1, RPL23A, PLK2, WDR19, FANCC, PSTPIP2, PPP1R12A, AK3, PGPEP1, PERP, ZNF784, EXOC2, LDB2, FBXL18, FST, RABGGTA, RASA1, STK11, DDR1, CHST14, IKBIP, ZNF440, RRM2B, ZNF79, MICAL2, SSR1, COBLL1, PLK3, SLC30A1, UBE2F, OPTN, PHPT1, SLC4A11, ITCH, SYTL3, ACTN1, ZBTB4, PPM1J, TRIM5, AS3MT, ADA, COL7A1, PARP12, PSD3, TRIM24, TRAF4, DUSP11, SEMA3C, SRGAP1, APAF1, STARD4, TNFRSF10D, SESN2, REV3L, NFU1, ZC3HAV1, PACSIN3, PGF, DHRS3, RAB3A, IGDCC4, KLF12, SPATA18, TRIM22, NFATC4, TTLL1, MKLN1, GNAI1, ATXN7L3, CTHRC1, NIPAL3, LMO7, AKR1B10, ZNF488, TJAP1, VOPP1, H2AC17, DTWD1, RNF121, TSPAN6, EML2, LRPAP1, CCNG1, EPSTI1, THSD1, GRHL3, TNFRSF10A, SIKE1, IGFL3, NUDT8, HMMR, RBM4, RABL2A, KLF3, MAST3, OSR2, RNF13, COMTD1, EDA2R, NFKBIA, FLRT2, PGBD2, HSPA4L, PRKX, UTP3, H2BC21, KPNB1, ACOT7, AP3M1, ZNF337, TSKU, TRIP6, OGFOD2, PDGFRB, NT5DC1, GFPT1, SLFN11, THOC3, LOXL4, MYO6, SGCB, ROM1, TUBB, AVPI1, GDF15, FAT1, SPAG4, SMARCA1, ATP5IF1, CD70, NCAPD2, COX7A2, CCDC51, GADD45A, LIF, SUPT7L, NF1, HLA-C, MCC, HS1BP3, HROB, VWCE, BTBD10, TXN2, DNAJC18, ZNF219, PLXNB1, SV2A, PLEKHF2, NEK8, DUSP7, CSPG4, PEAK1, HIBCH, MDC1, CMTM4, INPP5B, MOV10, TNFRSF10B, CCDC9, TBC1D22B, ATP5F1E, PDLIM1, RPA1, MLF2, TKT, SRPX2, MGST2, SLC7A5, XPC, STAT3, INCENP, PANK2, BCLAF1, ACBD6, PBXIP1, DYRK3, ACHE, ASCC3, TRIAP1, CKS1B, IER5, GPR155, SIRPA, SMC6, UFSP1, CLP1, MLST8, USP4, TFAP4, DNAI3, DERA, RCC2, CDC42BPA, STEAP3, H3C10, CIAO2B, SLC25A13, ADNP2, DACT3, CES2, MKNK2, SFT2D1, DDIT4, BAX, RAB10, MFAP3L, IL1B, ADORA2B, MRPL36, ISCU, BMAL1, PLXNB2, SERTAD1, AUTS2, SERPINE1, QKI, PPP1R3C, BNC2, RPS19, GDE1, ZNF436, RAD23A, ENDOD1, SULF2, PLK4, MKRN1, DENND2D, PTPN12, SLC20A2, IL11, BBC3, RPS27L, CCS, MDM4, DRAP1, FBXO22, CROT, CITED4, UTP15, MAGOHB, RAD51C, CRIPT, TINF2, SOD1, TEP1, CCN2, VRK1, NIBAN2, BOP1, NRP2, BAZ1B, TBL1XR1, TMEM8B, DHRS1, RASA3, IGFBP7, HES6, DHRS2, INSIG2, TTC19, PJA2, RND3, ADK, NDUFS6, GLIS2, DNAJC8, AP4E1, CSF1, GNB1, ANKRA2, DHRS7, ZNF37A, TCF4, GPSM2, DRAM1, ETV7, ACTA2, PCNA, MEX3B, LIMK2, CKAP2L, PLEKHF1, FAM13C, TCF3, IFT56, RELB, TTC23
Column: 12864_2020_6497_MOESM7_ESM.txt--Target_Gene_Symbol
Caption: each gene in this list as well as 4 sgRNAs targeting p53 (Additional file **7**)  Additional file 7: Table S2. CRISPR library targeting p53-regulated protein-coding genes

Paper: PMC6995077
